Paper: PMC9292367
Gene lists read by software from the paper's tables and supplementary files (Rummagene). Names were converted to human gene symbols, whatever the organism studied; row order is not kept.

Column: ALZ-18-88-s001.xlsx-Apx1_AD_associated_proteins-Down-regulated_in_AD_early_AD_MCI; ALZ-18-88-s001.xlsx-Apx3_Transcript_FPKM_blood-Protein_name
Caption: downregulated proteins (false discovery rate [FDR]‐adjusted P < 0.05; Figure 1A, B and Table **A1**)  Supporting Information  Click here for additional data file
Genes (407): AARSD1, ABHD14B, ABL1, ACAA1, ACTN4, ADM, AGRP, AHCY, AIF1, AIFM1, AIMP1, AKR1B1, AKT1S1, ALCAM, ALDH1A1, ANGPTL4, ANXA1, ANXA11, ANXA4, AOC1, AOC3, APBB1IP, APEX1, AREG, ARHGAP1, ARHGAP25, ARHGEF12, ARSB, ATG4A, ATP6V1D, ATP6V1F, AXIN1, BACH1, BAG6, BAMBI, BANK1, BCR, BGN, BID, BIRC2, BRK1, BTC, C1QA, CA13, CALCOCO1, CALR, CAMKK1, CANT1, CASP2, CASP3, CBL, CBLN4, CCL11, CCL17, CCL2, CCL5, CCN1, CCT5, CD164, CD2AP, CD40, CD40LG, CD46, CD63, CD69, CD84, CD8A, CDC27, CDH17, CDH5, CDHR5, CDKN1A, CDON, CERT1, CES2, CETN2, CFC1, CHIT1, CHL1, CLEC1B, CLIP2, CLSPN, CLSTN2, CNDP1, CNPY2, CNTN1, CNTN2, CNTN5, COCH, COMT, CPM, CRADD, CRELD2, CRHBP, CRKL, CSF1, CSNK1D, CTF1, CTRC, CTSD, CX3CL1, CXCL1, CXCL5, DAB2, DAG1, DAPP1, DCN, DCTN1, DCTN2, DCTPP1, DDC, DECR1, DEFB4A, DFFA, DGKZ, DIABLO, DNAJB1, DPEP1, DPP10, DPP4, DPP7, DRG2, EDAR, EGF, EGFR, EGLN1, EIF4B, EIF4G1, EIF5A, ENAH, ENO2, ENTPD2, EPHA10, ERBB2, ERBB3, ERBIN, ERP44, ESAM, EZR, FABP9, FADD, FAM3B, FAP, FAS, FBP1, FES, FETUB, FGF19, FGF2, FGFBP1, FGR, FHIT, FKBP1B, FKBP4, FKBP5, FKBP7, FLI1, FLT1, FLT3, FOXO1, FOXO3, FUS, FUT8, FXYD5, GALNT10, GALNT2, GAMT, GFER, GLB1, GLO1, GOPC, GP1BA, GP6, GRAP2, GSAP, GUSB, HCLS1, HDGF, HEXIM1, HMOX2, HNMT, HPGDS, HSPB6, HTRA2, ICA1, IFNLR1, IGFBP3, IGSF3, IKBKG, IL13RA1, IL1B, IL1R2, IL7, ILKAP, IMPA1, ING1, INPP1, INPPL1, IQGAP2, IRAG2, IRAK1, IRAK4, IRF9, ITGA11, ITGA6, ITGB1, ITGB1BP1, ITGB1BP2, ITGB2, ITGB7, KIFBP, KLK4, KRT19, KYAT1, KYNU, LACTB2, LAMA4, LAP3, LAT, LAT2, LGMN, LIFR, LRP1, LTA4H, LYN, LYPD1, MAEA, MAGED1, MANF, MANSC1, MAP2K6, MAP4K5, MASP1, MAX, MCFD2, MEP1B, MESD, METAP1, METAP1D, MGMT, MIF, MMP3, MMP7, MVK, MYO9B, NAA10, NADK, NAMPT, NBN, NCF2, NCS1, NELL1, NF2, NFATC1, NFATC3, NFKBIE, NOMO1, NRTN, NT5C3A, NUB1, NUCB2, NUDT5, OMG, OSMR, P4HB, PAG1, PAK4, PAM, PAPPA, PARK7, PARP1, PCSK9, PDGFRA, PDP1, PEBP1, PECAM1, PFDN2, PFKM, PHOSPHO1, PIK3AP1, PLA2G10, PLA2G4A, PLXDC1, PLXNA4, PLXNB3, PMVK, PPIB, PPM1B, PPP1R2, PPP1R9B, PPP3R1, PPY, PRDX1, PRDX3, PRDX5, PRDX6, PREB, PRKAB1, PRKCQ, PRKRA, PRSS2, PRTFDC1, PSIP1, PSME1, PTP4A1, PTPN1, PTPN6, PTPRJ, PTX3, PVALB, PXN, QDPR, RASSF2, RET, RIGI, ROBO2, RP2, RPS6KB1, RRM2B, S100A11, SCAMP3, SCARF1, SCG2, SCLY, SDC1, SDC4, SELP, SEPTIN9, SERPINB6, SH2B3, SH2D1A, SIGLEC7, SIRT2, SIRT5, SKAP1, SMAD1, SMOC1, SNAP23, SNAP29, SNCG, SOD1, SOD2, SPINK4, SPRY2, SRC, SRPK2, STAMBP, STC1, STIP1, STK4, STX16, STX6, STX8, STXBP3, SULT1A1, SUMF2, TACC3, TANK, TBCB, TBL1X, TCL1A, TDRKH, TGFA, TGFBR3, THOP1, TIGAR, TIMP4, TMSB10, TNC, TNFAIP8, TNFRSF10A, TNFRSF10B, TNFRSF14, TNFSF10, TNFSF13B, TNFSF14, TNR, TOP2B, TP53, TPP1, TRAF2, TRIM21, TRIM5, TRRAP, TXLNA, TXNDC5, TYMP, UMOD, USO1, USP8, VAMP5, VASH1, VAT1, VCAM1, VEGFD, VPS37A, VPS53, WAS, WASF1, WASF3, WNT9A, WWP2, XCL1, YES1, YTHDF3, ZBTB16, ZBTB17

Column: ALZ-18-88-s001.xlsx-Apx1_AD_associated_proteins-Unnamed_1; ALZ-18-88-s001.xlsx-Apx3_Transcript_FPKM_blood-Gene_name
Caption: downregulated proteins (false discovery rate [FDR]‐adjusted P < 0.05; Figure 1A, B and Table **A1**)  Supporting Information  Click here for additional data file
Genes (427): AARSD1, ABHD14B, ABL1, ACAA1, ACP5, ACTN4, ADM, AGRP, AHCY, AIF1, AIFM1, AIMP1, AKR1B1, AKT1S1, ALCAM, ALDH1A1, ANGPTL4, ANXA1, ANXA11, ANXA4, AOC1, AOC3, APBB1IP, APEX1, AREG, ARHGAP1, ARHGAP25, ARHGEF12, ARSB, ATG4A, ATP6V1D, ATP6V1F, AXIN1, BACH1, BAG6, BAMBI, BANK1, BCR, BGN, BID, BIRC2, BLMH, BRK1, BTC, C1QA, CA13, CALCOCO1, CALR, CAMKK1, CANT1, CASP2, CASP3, CBL, CBLN4, CCL11, CCL17, CCL2, CCL5, CCN1, CCT5, CD164, CD2AP, CD40, CD40LG, CD46, CD63, CD69, CD84, CD8A, CDC27, CDH17, CDH5, CDHR5, CDKN1A, CDON, CERT1, CES2, CETN2, CFC1, CHIT1, CHL1, CLEC1B, CLIP2, CLSPN, CLSTN2, CNDP1, CNPY2, CNTN1, CNTN2, CNTN5, COCH, COMT, CPM, CRADD, CRELD2, CRHBP, CRKL, CSF1, CSNK1D, CTF1, CTRC, CTSD, CX3CL1, CXCL1, CXCL5, DAB2, DAG1, DAPP1, DCN, DCTN1, DCTN2, DCTPP1, DDC, DECR1, DEFB4A, DFFA, DGKZ, DIABLO, DKK4, DNAJB1, DPEP1, DPP10, DPP4, DPP7, DRG2, EDAR, EGF, EGFR, EGLN1, EIF4B, EIF4EBP1, EIF4G1, EIF5A, ENAH, ENO2, ENTPD2, EPHA10, ERBB2, ERBB3, ERBIN, ERP44, ESAM, EZR, F11R, F2R, FABP9, FADD, FAM3B, FAP, FAS, FBP1, FES, FETUB, FGF19, FGF2, FGF5, FGFBP1, FGR, FHIT, FKBP1B, FKBP4, FKBP5, FKBP7, FLI1, FLT1, FLT3, FOXO1, FOXO3, FUS, FUT8, FXYD5, GALNT10, GALNT2, GAMT, GFER, GFRA1, GLB1, GLO1, GOPC, GP1BA, GP6, GRAP2, GSAP, GUSB, HBEGF, HCLS1, HDGF, HEXIM1, HMOX2, HNMT, HPGDS, HSPB1, HSPB6, HTRA2, ICA1, IFNLR1, IGFBP2, IGFBP3, IGSF3, IKBKG, IL13RA1, IL1B, IL1R2, IL7, ILKAP, IMPA1, ING1, INPP1, INPPL1, IQGAP2, IRAG2, IRAK1, IRAK4, IRF9, ITGA11, ITGA6, ITGB1, ITGB1BP1, ITGB1BP2, ITGB2, ITGB7, KIFBP, KLK14, KLK4, KRT19, KYAT1, KYNU, LACTB2, LAMA4, LAP3, LAT, LAT2, LGALS8, LGMN, LIFR, LRP1, LTA4H, LYN, LYPD1, MAEA, MAGED1, MANF, MANSC1, MAP2K6, MAP4K5, MASP1, MAX, MCFD2, MEP1B, MESD, METAP1, METAP1D, METAP2, MGMT, MIF, MMP1, MMP3, MMP7, MVK, MYO9B, NAA10, NADK, NAMPT, NBN, NCF2, NCS1, NELL1, NF2, NFATC1, NFATC3, NFKBIE, NOMO1, NRTN, NT5C3A, NUB1, NUCB2, NUDT5, OMG, OSMR, P4HB, PAG1, PAK4, PAM, PAPPA, PARK7, PARP1, PCSK9, PDGFA, PDGFB, PDGFRA, PDP1, PEBP1, PECAM1, PFDN2, PFKM, PHOSPHO1, PIK3AP1, PLA2G10, PLA2G4A, PLAU, PLXDC1, PLXNA4, PLXNB3, PMVK, PPIB, PPM1B, PPP1R2, PPP1R9B, PPP3R1, PPY, PRDX1, PRDX3, PRDX5, PRDX6, PREB, PRKAB1, PRKCQ, PRKRA, PRSS2, PRTFDC1, PSIP1, PSME1, PTP4A1, PTPN1, PTPN6, PTPRJ, PTX3, PVALB, PXN, QDPR, RASSF2, RET, RIGI, ROBO2, RP2, RPS6KB1, RRM2B, S100A11, SCAMP3, SCARF1, SCG2, SCLY, SDC1, SDC4, SELP, SEPTIN9, SERPINB6, SERPINE1, SH2B3, SH2D1A, SIGLEC7, SIRT2, SIRT5, SKAP1, SMAD1, SMOC1, SNAP23, SNAP29, SNCG, SOD1, SOD2, SPINK4, SPRY2, SRC, SRPK2, STAMBP, STC1, STIP1, STK4, STX16, STX6, STX8, STXBP3, SULT1A1, SUMF2, TACC3, TANK, TBCB, TBL1X, TCL1A, TDRKH, TFRC, TGFA, TGFBR3, THOP1, TIGAR, TIMP4, TMSB10, TNC, TNFAIP8, TNFRSF10A, TNFRSF10B, TNFRSF14, TNFSF10, TNFSF13B, TNFSF14, TNR, TOP2B, TP53, TPP1, TRAF2, TRIM21, TRIM5, TXLNA, TXNDC5, TYMP, ULBP2, UMOD, USO1, USP8, VAMP5, VASH1, VAT1, VCAM1, VEGFD, VPS37A, VPS53, WAS, WASF1, WASF3, WNT9A, WWP2, XCL1, YES1, YTHDF3, ZBTB16, ZBTB17

Column: ALZ-18-88-s001.xlsx-Apx3_Transcript_FPKM_blood-Hub_Protein_name
Caption: downregulated proteins (false discovery rate [FDR]‐adjusted P < 0.05; Figure 1A, B and Table **A1**)  Supporting Information  Click here for additional data file
Genes (18): AOC3, CASP3, CD164, CD8A, CETN2, GAMT, GSAP, KLK4, LGMN, LIFR, LYN, NELL1, NFKBIE, PRDX1, PRKCQ, TMSB10, VAMP5, VPS37A

Column: ALZ-18-88-s001.xlsx-Apx4_Correlation_429protein_ATN-Proteins
Caption: downregulated proteins (false discovery rate [FDR]‐adjusted P < 0.05; Figure 1A, B and Table **A1**)  Supporting Information  Click here for additional data file
Genes (390): AARSD1, ABHD14B, ABL1, ACAA1, ACTN4, ADM, AGRP, AHCY, AIF1, AIFM1, AIMP1, AKR1B1, AKT1S1, ALCAM, ALDH1A1, ANGPTL4, ANXA1, ANXA11, ANXA4, AOC1, AOC3, APBB1IP, APEX1, AREG, ARHGAP1, ARHGAP25, ARHGEF12, ARSB, ATG4A, ATP6V1D, ATP6V1F, AXIN1, BACH1, BAG6, BAMBI, BANK1, BCR, BGN, BID, BIRC2, BRK1, BTC, C1QA, CA13, CALCOCO1, CALR, CAMKK1, CANT1, CASP2, CBL, CBLN4, CCL11, CCL17, CCL5, CCN1, CCT5, CD164, CD2AP, CD40, CD46, CD63, CD69, CD84, CD8A, CDC27, CDH17, CDH5, CDHR5, CDKN1A, CDON, CERT1, CES2, CETN2, CFC1, CHIT1, CHL1, CLEC1B, CLIP2, CLSPN, CLSTN2, CNDP1, CNPY2, CNTN1, CNTN2, CNTN5, COCH, COMT, CPM, CRADD, CRELD2, CRHBP, CRKL, CSNK1D, CTF1, CTRC, CTSD, CX3CL1, CXCL1, CXCL5, DAB2, DAG1, DAPP1, DCN, DCTN1, DCTN2, DCTPP1, DDC, DECR1, DEFB4A, DFFA, DGKZ, DIABLO, DNAJB1, DPEP1, DPP10, DPP4, DPP7, DRG2, EDAR, EGF, EGFR, EGLN1, EIF4B, EIF4G1, EIF5A, ENAH, ENO2, ENTPD2, EPHA10, ERBB2, ERBB3, ERBIN, ERP44, ESAM, EZR, FABP9, FADD, FAM3B, FAP, FAS, FBP1, FES, FETUB, FGF2, FGR, FHIT, FKBP1B, FKBP4, FKBP5, FKBP7, FLI1, FLT1, FLT3, FOXO1, FOXO3, FUS, FUT8, FXYD5, GALNT10, GALNT2, GAMT, GFER, GLB1, GLO1, GOPC, GP1BA, GP6, GRAP2, GSAP, GUSB, HCLS1, HDGF, HEXIM1, HMOX2, HNMT, HPGDS, HSPB6, HTRA2, ICA1, IFNLR1, IGFBP3, IGSF3, IKBKG, IL13RA1, IL1B, IL7, ILKAP, IMPA1, ING1, INPP1, INPPL1, IQGAP2, IRAG2, IRAK1, IRAK4, IRF9, ITGA11, ITGA6, ITGB1, ITGB1BP1, ITGB1BP2, ITGB2, ITGB7, KIFBP, KLK4, KRT19, KYAT1, KYNU, LACTB2, LAMA4, LAP3, LAT, LAT2, LGMN, LRP1, LTA4H, LYN, LYPD1, MAEA, MAGED1, MANF, MANSC1, MAP2K6, MAP4K5, MASP1, MAX, MCFD2, MEP1B, MESD, METAP1, METAP1D, MGMT, MIF, MMP7, MVK, MYO9B, NAA10, NADK, NAMPT, NBN, NCF2, NCS1, NELL1, NF2, NFATC1, NFATC3, NFKBIE, NOMO1, NRTN, NT5C3A, NUB1, NUCB2, NUDT5, OMG, OSMR, P4HB, PAG1, PAK4, PAM, PAPPA, PARK7, PCSK9, PDP1, PEBP1, PFDN2, PFKM, PHOSPHO1, PIK3AP1, PLA2G10, PLA2G4A, PLXDC1, PLXNA4, PLXNB3, PMVK, PPIB, PPM1B, PPP1R2, PPP1R9B, PPP3R1, PPY, PRDX1, PRDX3, PRDX5, PRDX6, PREB, PRKAB1, PRKCQ, PRKRA, PRSS2, PRTFDC1, PSIP1, PSME1, PTP4A1, PTPN1, PTPN6, PTPRJ, PTX3, PVALB, PXN, QDPR, RASSF2, RET, RIGI, ROBO2, RP2, RPS6KB1, RRM2B, S100A11, SCAMP3, SCARF1, SCG2, SCLY, SDC1, SDC4, SELP, SERPINB6, SH2B3, SH2D1A, SIGLEC7, SIRT2, SIRT5, SKAP1, SMAD1, SMOC1, SNAP23, SNAP29, SNCG, SOD1, SOD2, SPINK4, SPRY2, SRC, SRPK2, STAMBP, STC1, STIP1, STK4, STX16, STX6, STX8, STXBP3, SULT1A1, SUMF2, TACC3, TANK, TBCB, TBL1X, TCL1A, TDRKH, TGFBR3, THOP1, TIGAR, TIMP4, TMSB10, TNC, TNFAIP8, TNFRSF10A, TNFRSF14, TNFSF10, TNFSF13B, TNFSF14, TOP2B, TP53, TPP1, TRAF2, TRIM21, TRIM5, TXLNA, TXNDC5, TYMP, UMOD, USO1, USP8, VAMP5, VASH1, VAT1, VCAM1, VEGFD, VPS37A, VPS53, WAS, WASF1, WASF3, WNT9A, WWP2, XCL1, YES1, YTHDF3, ZBTB16, ZBTB17

Column: ALZ-18-88-s001.xlsx-Apx5_ADSexAgedrugsAPOE4_effects-Down-regulated_in_AD_Female_Aged_AD_drug_users_APOE4_carriers
Caption: downregulated proteins (false discovery rate [FDR]‐adjusted P < 0.05; Figure 1A, B and Table **A1**)  Supporting Information  Click here for additional data file
Genes (19): AOC3, CASP3, CD164, CD8A, CETN2, GAMT, GSAP, KLK4, LGMN, LIFR, LYN, NEFL, NELL1, NFKBIE, PRDX1, PRKCQ, TMSB10, VAMP5, VPS37A

Column: ALZ-18-88-s001.xlsx-Apx6_AD_proteins_in_Ptau_cohort-Protein_name
Caption: downregulated proteins (false discovery rate [FDR]‐adjusted P < 0.05; Figure 1A, B and Table **A1**)  Supporting Information  Click here for additional data file
Genes (344): ABL1, ACAA1, ACAN, ADA, ADGRE2, AGRP, AHCY, AIF1, AIFM1, AIMP1, AKR1B1, AKT1S1, ALCAM, ALDH1A1, ANXA1, ANXA11, ANXA4, AOC1, AOC3, APBB1IP, ARHGAP1, ARHGAP25, ARHGEF12, ARNT, ARSB, ATG4A, ATP6V1D, ATP6V1F, AXIN1, BACH1, BAG6, BANK1, BCR, BGN, BID, BIRC2, BST2, BTC, CA13, CALCOCO1, CALR, CASP2, CASP3, CBL, CBLN4, CCL17, CCL2, CCT5, CD164, CD2AP, CD40, CD40LG, CD46, CD63, CD69, CD84, CDC27, CDH17, CDH2, CDHR5, CDKN1A, CERT1, CES1, CETN2, CFC1, CHI3L1, CLEC1B, CLEC5A, CLIP2, CNPY2, CNTN1, CNTN5, COMT, CPE, CPM, CRADD, CRHBP, CRKL, CSNK1D, CTRC, CTSO, CTSZ, CXCL1, DAB2, DAG1, DAPP1, DCTN1, DCTN2, DECR1, DFFA, DGKZ, DIABLO, DNAJB1, DPP7, DRG2, EDAR, EGF, EGFR, EIF4B, EIF4G1, EIF5A, ENAH, ENO2, ENTPD2, ENTPD5, ENTPD6, ERBB2, ERBIN, ERP44, EZR, FABP2, FADD, FAM3B, FAP, FBP1, FES, FGF2, FGR, FHIT, FKBP1B, FKBP4, FKBP5, FLI1, FLT3, FOXO1, FOXO3, FUS, FXYD5, GALNT10, GALNT2, GAMT, GFER, GLB1, GOPC, GP6, GRAP2, GSAP, GUSB, HCLS1, HDGF, HEXIM1, HMOX2, HNMT, HPGDS, HTRA2, ICA1, IGSF3, IKBKG, IL17C, IL1B, ILKAP, IMPA1, ING1, INPP1, INPPL1, IQGAP2, IRAG2, IRAK1, IRAK4, IRF9, ITGA11, ITGA6, ITGB1BP1, ITGB1BP2, ITGB2, ITGB7, ITM2A, KIFBP, KIRREL2, KLK10, KLK4, KRT19, KYAT1, KYNU, L1CAM, LACTB2, LAMA4, LAP3, LAT, LAT2, LGMN, LIFR, LRRN1, LTA4H, LYN, MAEA, MAGED1, MANF, MANSC1, MAP2K6, MAP4K5, MASP1, MAX, MCFD2, MEP1B, MESD, METAP1D, MGMT, MIF, MMP3, MMP7, MVK, MYO9B, NAA10, NAAA, NADK, NAMPT, NBN, NELL1, NF2, NFATC1, NFKBIE, NGF, NINJ1, NOMO1, NPY, NT5C3A, NUB1, NUCB2, NUDT5, P4HB, PAG1, PAK4, PAM, PAPPA, PARK7, PARP1, PDGFC, PDP1, PEBP1, PECAM1, PFDN2, PFKM, PIK3AP1, PLA2G4A, PLXDC1, PLXNA4, PLXNB3, PMVK, PODXL, PON2, PPIB, PPM1B, PPP1R2, PPP1R9B, PRDX1, PRDX3, PRDX5, PRKAB1, PRKCQ, PRKRA, PRSS2, PRTFDC1, PSME1, PSPN, PTP4A1, PTPN1, PTPN6, PTPRJ, PTX3, PVALB, PXN, QDPR, RASSF2, RCOR1, RET, RIGI, RP2, RPS6KB1, RRM2B, RTN4R, S100A4, SCAMP3, SCARF1, SCLY, SDC1, SELP, SERPINB6, SH2B3, SH2D1A, SIGLEC7, SIRT2, SKAP1, SLITRK2, SMAD1, SNAP23, SNAP29, SPARCL1, SPRY2, SRC, SRP14, SRPK2, STAMBP, STC1, STIP1, STK4, STX16, STX6, STX8, STXBP3, SULT1A1, SUMF2, TACC3, TANK, TBCB, TBL1X, TCL1A, TDRKH, TGFBR3, THOP1, TIGAR, TIMP4, TMSB10, TNC, TNFAIP8, TNFRSF10C, TNFRSF14, TNFSF13B, TOP2B, TP53, TPP1, TRAF2, TREM1, TRIM21, TRIM5, TXLNA, TXNDC5, TYMP, USO1, USP8, VAMP5, VASH1, VAT1, VPS37A, VPS53, VSTM1, WAS, WASF1, WASF3, WWP2, XG, YES1, YTHDF3, ZBTB16
